Paper: PMC7324801
Source: Rummagene, which extracts columns of genes from supplementary tables. Genes are given as human symbols even where the study used another organism, and not in the table's order.

Column: fgene-11-00650.nxml--Gene_name
Caption: the Duroc analysis had 8, and we found 4 in the joint breed analysis (**Table 1**)  Overview of genes with a FDR value < 0.1 in all 3 differential expression analysisPNCKPatr-AMTMR11C3LCP1TRIM63KLHL30NANOS1IGHMETV5MTFR1MGAT4ASLC38A2MRPS11
Genes (12): ETV5, TRIM63, NANOS1, MGAT4A, MRPS11, C3, PNCK, MTFR1, SLC38A2, LCP1, KLHL30, MTMR11

Column: Data_Sheet_4.XLSX-Ark1-Gene_name_red_module
Caption: a large number of GO terms were significantly overrepresented after multiple testing correction (see **Supplementary Data 4**)  Click here for additional data file
Genes (10): NDUFS8, NDUFA11, NDUFS3, NDUFB8, COX6B1, NDUFA10, ATP5MC1, MICOS13, NDUFA13, NDUFS7

Column: Data_Sheet_4.XLSX-Ark1-Gene_name_turqouise_module
Caption: a large number of GO terms were significantly overrepresented after multiple testing correction (see **Supplementary Data 4**)  Click here for additional data file
Genes (10): CTNNB1, TRAPPC8, PICALM, UBR2, CHM, TRMT1L, MTREX, SART3, HNRNPR, RAB3GAP1

Column: Data_Sheet_3.XLSX-supplementary_data_3-gene_name
Caption: with other genes in relation to changes in FCR. From the top 20 genes (**Supplementary Data 3**)  Click here for additional data file
Genes (20): MRPS11, PROM1, NDEL1, KDM4C, PPARA, CCM2, ANXA4, GPD1, ELF1, IL2RG, PLPP7, ETV1, GEMIN7, KMO, ACOT11, SLC38A6, CIC, BIN1, CFAP298, GGPS1
